Paper: PMC11949018 (part 2 of 4)
Gene lists read by software from the paper's tables and supplementary files (Rummagene). Names were converted to human gene symbols, whatever the organism studied; row order is not kept.

Column: jciinsight-10-187172-s028.xlsx-Figure_4-Unnamed_16
Genes (1943): DCN, LOC102723475, SLC1A3, KCTD12, VNN1, DIO1, COL18A1, SETDB2, WNT5B, LMLN, CCHCR1, TLR1, PTRH1, ZGRF1, LPAR1, GRHL1, LRRC26, BDH1, MARCHF10, TMEM69, DLG5, DNAAF10, RARG, ODAD2, SPAG6, DNAAF11, SNAPC4, CNIH2, CLSTN1, KCNH3, AKAP14, TMEM176A, COG7, DCDC1, ADAM28, B4GALT4, LYPD6B, TUBE1, SOX4, AP4M1, FBXL2, LMCD1, MXRA7, EXOC7, CLBA1, COPS5, PTPRZ1, R3HDM1, RHPN2, PLEKHA2, CYP2J2, CD4, PLAU, TMC5, ZNF217, ZNF606, LDLRAD4, ARHGEF3, ANKRD13D, SYDE2, BICDL2, ZMAT3, CAPN5, SLC28A3, ABCA13, PNMA1, FYB2, TRIM66, OAS2, TGM2, SOX9, TULP3, GFOD2, CFAP99, PELP1, EFHD1, ARMC2, CASTOR2, FAM114A1, GRHL2, FAXC, LRTOMT, WDR19, NBPF3, CFAP263, CNNM2, GAMT, EPB41L4A, NEDD1, PRKX, PIAS3, CCDC40, DMD, TTC21A, KIAA0825, REC8, TMEM212, ARSG, DNAH3, MRLN, SYNJ2, NME5, EDARADD, SLC67A1, ELK3, RFLNA, AK7, ALDH1A3, ZC2HC1A, DERL3, SHFL, EFHC1, IFT27, MUL1, DCP1B, SYNGR1, NQO1, BRCA1, ITGB4, IL15, DHRS3, GPR143, TOGARAM2, ZDHHC13, VAV2, COL1A1, SLC2A9, AHDC1, SLC1A4, CFAP70, ANKZF1, CCDC170, ZNF510, ILDR1, MORN5, NLRC3, NUDT2, CCDC74A, SYNGAP1, BLTP3B, SRCIN1, GNG4, GPC6, DRC4, TSGA10, SEC14L3, POC1B, ANKDD1B, ZNF738, ZNF561, CDH4, PTPRT, SLC51A, ANAPC4, FAM13C, BICC1, CAPN13, VWA3B, MUC12, GLRB, TOR1B, FER1L5, TMT1A, ZNF703, NWD1, CEP162, KIF6, AFAP1L2, BHLHE41, FAM169A, ST14, HNMT, DYRK2, EYA4, SLC46A3, STRN, MAML2, HSD17B2, KLHL32, S100A2, SYT17, SSBP4, EPSTI1, PTPRN2, MYO15B, GBP1, CXXC4, DNAAF2, ZNF586, FGFBP2, SLC16A9, CATIP, TMEM151B, PRRT3, SMIM34, POF1B, ZNF875, DENND1A, SCPEP1, STXBP5L, TSPAN1, CFAP61, KRT15, ARL9, CFAP43, ELAPOR1, FAM53C, P4HTM, LRRIQ3, GRIP1, PLCE1, ACAP1, AGAP4, USP43, SMAP2, ACYP1, WDR27, NHLRC3, METTL27, DRC9, GPR132, METAP1D, KCNMB2, DCP2, ANKRD37, VAT1L, GPR87, SPACA9, CYP27C1, STOML3, COPRS, PATL2, CYP4B1, CEP290, PPIL6, ZSCAN18, SIPA1L2, IFI16, ITGA2, HPS3, FDXR, FRMD5, IFT140, ZBTB22, SIX1, CRLF2, DEGS2, NBEA, MYH15, SHISA9, NAV1, URGCP, FZD3, GOPC, AK4, TMEM190, SLC35A3, CDC14B, TTC8, GNG12, KCTD1, FKTN, TCTN1, DNMT3A, AADACL2, DRC12, SPOCK3, MAPRE3, GRAMD2B, LARS2, CDH26, ANKRD45, IQANK1, GLB1L, HMGA2, ADAMTSL1, SOX6, ZNF3, ECT2L, LRRC9, ZNF559, HS6ST2, SULF1, CD99L2, WDR35, TFAP2A, VPS9D1, PPP1R13L, PARP11, SVEP1, CFAP299, CFAP44, SPEF1, PIEZO2, MROH7, ZW10, VWA7, TIAM1, SLC35E4, SMIM31, DNAH11, ALDH3A1, IL33, PRR5L, DSP, SPATA4, RP1, ROPN1L, FA2H, CFAP298-TCP10L, QTGAL, SCGB3A2, ATP2A2, ENKUR, H2BC18, SCNN1G, BST2, IRF6, TRIM2, TCTN2, ACER2, CCDC190, TMEM44, FSTL1, ANKRA2, PPP1R35, WDR3, BBOX1, LAMA2, DENND10, DNAH7, ENKD1, ADD3, FAM221A, CYP11A1, CCDC74B, ANKFN1, UGT1A8, CCDC33, MAP6, ZNF584, RBM43, URB1, KRT17, LUZP1, EFNB3, AQP5, ST6GALNAC2, ACAA1, KIAA1549, AGBL4, B9D2, ANKRD18A, IQUB, CCDC60, WDR38, NEK5, CDC16, VIPAS39, CACNA2D1, DPYSL3, PLBD2, CCDC78, ABCA2, GXYLT2, FBXO36, CRAMP1, ZNF20, DENND6B, ZBTB7C, MORN2, DYNC2LI1, TBC1D8, PLK2, ABHD6, ZNF493, ZNHIT2, CRISPLD1, COL4A5, TIGD4, IQCH, SLC29A4, CRIP1, ISYNA1, CHODL, TSHZ2, STOX1, RIBC2, CFAP206, FABP6, TCF4, ENPP4, ADGB, LCA5L, SMYD2, SDK1, ZNF536, ZNF567, PI3, CNFN, GDPD1, LRRIQ1, FBXL7, ARHGEF28, NOMO1, TLNRD1, LDLRAD1, RIMS1, NAPEPLD, GABRB3, SLC27A1, WASHC2C, GPR135, CDC14A, TMEM123, STK39, APOBEC4, CIBAR2, SLC25A14, SDCBP2, SAMHD1, ARHGEF33, SEMA6A, PPARGC1A, ATP2A3, CCDC13, HS3ST6, WASHC2A, MS4A8, MEIS1, ABCC1, GDF15, ZNF195, COPS4, PALMD, CTF1, TGFA, SEPTIN14, ABHD11, BCAS1, IFT74, CERKL, EFCAB12, AQP7, ARHGAP39, SLC44A5, BTBD1, LXN, SPPL2B, ZNF439, FGF12, ASTN2, CFAP45, ADTRP, MAP1A, GBP4, PXDN, XPR1, MAB21L4, KIF19, AKAP6, USP28, SCARB1, USP31, IFT25, DMPK, SCAMP4, SHROOM2, ZNF354A, VAV3, DYNLRB2, IGFBP3, ZFP90, LMTK3, IFT81, ARMC3, PPP2R2B, SERPINE1, RAP1GAP2, ZKSCAN1, HAGHL, LAMA4, MPC2, TCEA2, CCDC160, SH3BGRL2, AGAP5, AMY1A, BTBD8, ICMT, MUC4, NPAS3, ADH1B, PTOV1, C2CD3, SAA1, SORD, WSCD1, KPNA7, ZNF251, PDP1, MSRB3, LRRC43, SNTG2, C2CD2L, PRRX2, POU2AF1, OLFM2, FBLN1, MYB, DNALI1, CERS4, SSBP3, SPDYE21, APOBEC3C, ZNF473, PMS1, RPP38, PTPRU, PGAP4, SPATA6, DTX3, SPATA2, SHPRH, SSPN, CTXN1, ZNF658, ZNF837, CLDN15, GGT6, TMEM176B, GEMIN6, FCGBP, NOXA1, ZDHHC14, PAPPA, CAPS, DRC2, MOBP, ELMOD2, RBM45, ZNF420, EPB41L4B, TUBA4B, BCO2, ZNF320, ZMYND12, SEPTIN9, MBOAT1, BBS4, LMO2, SLC27A2, OCIAD2, CENPM, GAS2L2, SHISA6, RAE1, SACK1F, FBXW10B, RSPH10B2, NELFA, ANKUB1, CABCOCO1, ZNF528, SMC1B, S100P, IGSF9B, ABCC5, DLL1, CYB561, PRSS12, MRPS31, CEP135, SIX4, ALDH3B1, MICAL3, WRAP53, RUNX2, ZNF559-ZNF177, RPS6KA5, WHRN, RNF150, MSMB, PRSS23, DNAI3, COQ6, LRRC37B, SCAMP5, CES4A, CSRP3, IGFBP5, PCED1B, ARX, CAMKK2, KIF2A, LEKR1, ZC3HAV1L, CFAP46, WDR93, RAMP1, IFT70A, IGF1R, COL24A1, LPAR3, OCEL1, PITX1, SEMA3A, KYNU, ATP9A, CLDN3, MKS1, GALK2, RARB, NPIPA5, VMO1, RTN4IP1, IGFBP7, TMEM127, CFAP77, MED25, CLDN10, DIXDC1, FAM47E, PRKAR2B, PLA2R1, KLHL6, SEC14L4, BCORL1, APPL2, TSPAN6, TMEM143, CCDC66, GDA, TLR5, PTCHD4, ZNF718, SCGB3A1, RILPL1, RITA1, LKAAEAR1, CHRNA7, NDRG2, NPIPA7, SERPINF1, CCDC187, UPP2, GON7, NHS, DBNDD1, SLC44A4, FAM81A, JUP, OAT, CDKN2A, LY6E, RGS22, JPT2, PROM2, CROCC2, FAM151B, LRWD1, SAA4, CDH11, SPA17, MYH11, TTBK2, THOC3, IFT56, EDA, C1QTNF5, ZFHX2, DNAJA4, APBA2, ZSCAN5A, EHD4, BBS9, COQ4, OSCP1, UBXN10, TMPRSS4, CIB1, ZBTB33, FBF1, RAD51B, COL28A1, TSNAXIP1, CACNG4, SLC35B4, STAG3, PXDC1, CEP250, LGSN, TPBG, IL7, RHOV, GSTA1, SH3RF3, MGP, CIPC, ZNF782, ARHGAP42, RAB37, SMIM22, ZNF385A, PACS1, BBS5, AMY1B, CRIP2, HSPBP1, USP30, NDC1, NUP43, ZC3H6, ADRB1, NMNAT1, LRP1B, AR, AZIN2, GEN1, WIPF3, TUSC3, HYDIN, TSHZ3, CHSY1, AGAP9, LZTFL1, TUBA1A, ODAD1, PAQR7, ZAN, KRT23, LGR4, DYNLT4, RIIAD1, DNER, EPPK1, TTC39C, TLE5, DYNLT5, PLIN3, KALRN, UNC79, KCNJ16, GOLGA6L10, BAALC, NLRP1, LYL1, LRRC73, HIF1AN, MIS18A, KLK11, DSC3, SACK1A, IQSEC2, ZNF709, DDI2, L3MBTL1, ZNF345, MKX, BCAS3, TNFRSF19, NUMA1, SMC6, DLEC1, CEP170B, DNAH12, POLN, CDCP1, CCDC90B, CFAP69, PAX9, SOX30, RBMS3, SPDYE3, ANO3, TAMM41, TTC16, POLR2I, SLC4A11, KCNMA1, EBNA1BP2, PRR7, SPDYE16, CSMD1, GFM2, IGFBP2, KHDC4, FAABTP, SLC39A6, EYA2, NXF2B, NEK10, SPATA24, PKP2, MUC16, SULF2, ANKRD36, PLEKHG3, DZANK1, AMN1, EFCAB6, DYNC2H1, TRIT1, LCA5, F2RL1, CD24, ZKSCAN5, DGCR8, NIN, P4HA2, CD200R1L, FHAD1, PSENEN, LBH, DLEU7, CALD1, RBFOX1, RAD9A, TRMT5, LIMK2, SIAH3, HELLS, EML1, ENOX1, COL23A1, RBL1, APOD, MPDZ, MROH9, HEATR6, NRG2, TTC12, TMTC1, IGF2BP3, RAB7B, NUMBL, PPP1R3F, IFT46, NME9, SLC25A21, MOK, ESR2, AK9, CCDC80, CAPSL, ASB14, TLCD5, HCAR2, SLC4A8, PIPOX, GCNT1, UNC119B, VANGL1, PLB1, HRK, NAV3, SPDYA, TTC29, BACE2, ARHGAP23, WIPI1, UBAC1, DRC7, ITGAL, MARK1, EVA1B, FMO2, PCSK4, SH3PXD2B, TP73, NEK3, NEGR1, PTCH1, SERTAD4, RARRES1, CUX2, POMGNT2, ACACB, FXYD1, TMTC4, TUBB4B, ENPP5, DNASE1, CREB5, HNF4G, IFT38, TSPAN11, GLUL, CLDN16, MAK, ASAP1, CACNG6, WNT4, MIPOL1, ZNF711, DCPS, STIL, CPA6, XG, TOGARAM1, SRD5A2, VTCN1, TBL1Y, NELL2, TMEM67, MID1, PTGES, DDX3Y, KIF27, MRAP2, PRKAA2, IL1RAPL2, PLEKHG4B, ADAMTS17, MARCHF4, KDM5D, CRISP2, DNAJC12, PLCH2, DISC1, CFAP47, FGF13, DNAJC10, CYP2S1, SMARCAL1, EYA1, SRGAP3, ATP8B4, LRRC46, RAB36, TEDC1, TPM4, SYNPR, CFAP157, RNF125, CRACR2A, REEP1, TMEM68, FAM229B, ISG15, ZNF273, WDR54, DDHD2, ECRG4, TTC31, GFOD1, NDE1, DPP9, PPP1R36, VCAN, SPATA7, COL16A1, TTLL10, IFT22, NAT1, FLACC1, CDHR4, KDM1B, LRRC4, MEAK7, CRLF1, CMIP, CLSTN2, LRATD1, WNK2, TMEM237, SLC35A2, PASK, GPT2, RNF212B, TRIM16, PPP1CB, SLC60A1, ATPSCKMT, PGM2L1, KIAA2012, PLD5, TNS4, PDE10A, TTLL9, CCDC8, ECE1, PCSK1N, CATSPER2, RSPH4A, CYP2A6, FBXO15, PPARA, UNC5C, DNAH10, ZDHHC11, SPAG1, KIAA0513, TTLL11, STEAP2, TPPP3, ZNHIT6, FBLN7, LINGO2, TRMT44, ATP6V0A4, DOCK10, ARHGAP6, ZNF226, JHY, MARCKS, KIF9, RTP4, NYNRIN, CETN2, CFAP74, EFHC2, ZNF215, YLPM1, LRRC10B, CFH, MTMR6, SHOC1, MEIG1, PPP1R16B, ARHGEF10L, KLHL5, RNF20, IFT43, DSE, BDKRB2, ZNF98, RABL2A, DCLK1, NCK2, POLD3, FRMPD2, PLEKHG1, UBXN11, RBM20, TSPAN8, SYT16, SAXO1, GADD45A, CBLC, DNAH9, CFAP251, TLL1, FAM227B, DRC1, PDLIM7, DCAKD, TRMT9B, HS3ST1, MCF2L, CSNK1E, NAAA, AKR1C3, CFAP210, CASP8, ERLN, PSD3, RCAN3, ALOX15, SLC25A29, PLEKHH1, IQSEC1, STK38, WDR31, CNTN6, DLGAP2, HSD17B3, FSIP1, ERN2, SPTBN2, CLDN8, MICALL1, SLC2A10, RGS17, SLC16A14, PGAP1, TEKT4, PLD1, CCDC81, NCKAP5L, CLU, CACNA1B, MTUS2, PROSER3, TFF3, MORN1, TEKT3, TP53AIP1, SMOC1, SPATA17, NCS1, TRPC6, CACNA1C, LGALS9, FTO, A4GALT, ST8SIA1, CLMN, ST8SIA4, CCDC61, PPP1R16A, CA5B, ZSCAN21, CARS1, MARCKSL1, B3GNT3, FAR2, STMND1, AMOT, MSL3, FAM171A1, SOCS7, BACH2, ZFY, CBLB, DAW1, ZNF846, ATP12A, SYT8, STK11IP, CEP131, NIPAL1, PHLDB3, INTU, ALDH1A1, SYNE2, OAS1, CDKN1C, CHN1, ATAT1, MDH1B, BMERB1, ITGA4, INHBB, CLEC19A, SPAG8, FHOD3, ALDH1L1, PPP1R42, CDK6, PTH2R, ELK4, GSTA2, INPP5D, PITPNM1, LRP11, PKIB, C5AR1, HACD4, SMOX, RFX3, VAT1, MISP, CRACDL, GPR173, HSPA12A, PSCA, FANK1, VAV1, CFAP58, CCDC178, ENPP3, NECTIN4, TMEM178B, KLHDC9, SLC39A10, IFT54, CDCA7L, DNAAF3, CCNO, CROT, COG1, XRCC4, CFAP54, WDR41, HHAT, HERC6, CNNM3, MB, ZDHHC23, LRRC56, ANXA8, CCDC39, CMTM3, ADCY2, NOTCH3, SPEF2, WDR49, GNA15, GOLM1, TTC23L, CLHC1, ZKSCAN7, ODAD3, GSG1L, IFT88, KCNN3, TMEM187, CEP126, IQCE, EML6, MISP3, GRIK2, ZNF227, ZDHHC1, FAM3C, NCAM1, NEMP2, LARP6, ALK, FAM81B, LTBP1, SLC12A1, CEP78, ZNF135, PPM1E, MAN1C1, FSIP2, LRRC63, SYTL2, GET1, CNTNAP3, DPAGT1, DUSP14, NLRX1, CIMAP3, MAP3K19, LRRC49, CEP19, SLC2A1, TTLL6, GALNT6, PCDH7, LDLRAP1, COL4A6, TPM2, EDNRA, AP3M2, ABI3BP, MIPEP, CEP89, CFAP300, GRM7, KIAA1217, SPAG17, TIPE1, PERP, PRMT8, ERMARD, TRIM31, QSOX2, EFCAB7, ZCWPW1, RBM38, LOXL1, TUBB2B, PTPN14, PRUNE2, EBF4, RGS10, TSPAN19, TMEM232, ANKRD18B, ODAD4, SRPX2, MYO5A, ZNF415, RSPH9, FBXL13, RNF103-CHMP3, IQCK, RHPN1, LITAF, SOX13, CYP39A1, GAN, ADGRG1, NPR2, RBKS, GOLGA6L9, ANPEP, MCM8, SPNS3, FER1L6, LTF, DUSP18, GNE, H2AC18, FBXO16, UBE2Q2, ZNF100, KAZN, FMO3, TTI1, CFAP144, FGF14, SMPD3, RAB24, DENND11, MUC5B, GCLC, IQGAP2, TENM4, CXCL6, GLT8D1, LRRC23, DNAI2, EXOSC10, PPOX, CMYA5, TMEM150C, ZNF552, NFIA, ADAM12, MCC, CFAP97D2, TDP1, MAPK10, SLC52A1, DTHD1, RTL6, CDHR3, LTC4S, GAS7, NOMO3, CES2, ZNF19, HTR1E, NEK11, SLX4, SACK1E, KATNAL1, MAOB, RALGPS2, TMEM94, TRERF1, SEC14L1, RMI1, DNAI7, BASP1, ARL3, FN1, CIBAR1, PACRGL, WFDC2, KIF21A, CMPK2, STK33, TINAGL1, UACA, ABTB3, SETBP1, TRIM14, TRIM22, TTLL5, PROCR, RUVBL1, CC2D2A, RNLS, TRIM41, CHST6, LCN2, CLXN, BBS2, LRRC61, TUB, ZMYND10, NMNAT2, NEK4, PIR, RSPH3, ZNF688, SLITRK6, SETD4, ARL2BP, ODF2L, GNA14, PPP6R1, CERS6, RECK, FBXO32, TRIM29, DEUP1, EVA1C, GABRP, IFT52, DCDC2B, PARD6G, TMEM63A, IFTAP, WDR90, KCNN4, MMP7, PIH1D2, SANBR, FOXA1, SNTN, CYP2F1, ALDH7A1, CPLANE1, AGBL2, EFHB, CNTN3, B3GNT5, NTN1, ZNF850, LRRTM4, SLC5A5, MUSK, GRM5, HS6ST1, PDLIM4, RHOU, C6, OMG, CSPP1, SCUBE1, BMPR1B, COL9A2, NEURL1B, ZNF341, PLEK, LY75-CD302, TMEM45A, ENAH, RSPH1, BARX2, FMN2, SCGB1A1, ADAMTS14, GBP3, CX3CL1, SLC9C2, TRIM47, DHX57, VOPP1, UNC5B, IFT172, USP2, CCDC71, MELTF, RIN2, PDK4, SPOCK1, SAXO4, ABCC3, STON2, DDX60, CCP110, DNAI4, FERMT1, LRRC74B, CACNB3, NCALD, TSHZ1, DDB2, CFAP91, ST3GAL4, AMPD3, AXL, CHN2, CD164L2, FYCO1, DNAH2, TNNI2, FBXL19, LGALS7B, SEMA3F, RASSF9, RND3, SVOPL, NT5DC3, NSUN7, WDR86, RCBTB2, PDLIM5, CEP41, APBA1, TAB1, KLK10, KCNQ5, B9D1, CCZ1, TNFAIP2, TMEM40, AMT, CDAN1, CCDC17, IFT122, ZSCAN1, MAP9, VSTM2L, CNTD1, MAPK15, CFAP53, ZNF487, ZNF391, CFAP73, PALLD, ULK4, METRN, FSD1L, NSUN3, DGKA, UNC93B1, KLHL13, CCDC191, NOM1, KMT5C, RNF207, RGS12, NAA40, BRD3OS, DUSP4, CD6, OXTR, ITM2C, GMCL1, SAXO6, ACTN1, COL21A1, POLR2B, ITGB5, IDS, DRC3, CHST9, MAP1B, BEST4, ERICH5, IL16, PLTP, TTC34, AKNA, DRC11, ATP2A1, SMKR1, CCDC24, STX1A, ANKRD65, SPATS2L, ANKRD36C, POMGNT1, CAMSAP1, ARHGAP18, SERPINB5, DAPP1, TXNDC8, MTCL2, FOXC1, DNAH6, CYP24A1, LMNTD1, LRRC27, EPS8L1, CDC42EP5, IRAG2, MFSD6, CIMIP2B, ZNF599, HRH1, ACOT11, CCDC34, SCD5, DHRS9, CCDC28B, KDR, ZBBX, DEFB124, SH3BP4, MUCL1, PRR15, DYDC1, ARL6, SAP30, MRE11, KRT4, ADARB2, CEP97, CDH23, ESRRG, ADSS1, CST6, RGS14, MDK, APP, TRPS1, H2AJ, TACR1, NTRK2, SYCE1L, NPIPA1, EEF2K, MX2, BAHCC1, GUCY2C, MYLK3, ZNF480, LRRC69, NPHP1, FRAS1, CFHR2, ERLIN2, EHHADH, FBLIM1, PCSK5, TEKT1, CEP164, ATOSB, CATSPERD, FNBP1, C2CD5, KIAA0319, FAM178B, DNAH5, EFCC1, DZIP3, SEMA6D, BPIFB1, CDH3, RPGRIP1L, GRIN3B, ERICH3, ZFP36L2, ANKRD33B, PRSS22, TRPV4, HHLA2, ZNF383, SPDYE12, SORL1, TCP11L1, MYO3B, IGSF11, PLPPR3, ESPN, EXTL3, HES2, DRC8, GIT2, PPM1H, ZBTB37, EML2, ZC2HC1C, ORAI2, SERPINI2, RSPH10B, NECTIN1, FAM227A, CORO2B, SPP1, FAM185A, HDAC9, SLC22A4, SPAG16, LYNX1-SLURP2, TRIP13, GSN, DYDC2, KCTD16, CP, PER2, OGG1, VWCE, GPX8, RNF39, LRP1, GPATCH1, SLFN13, BIK, DNAAF1, DOC2A, CAP2, SMIM8, NEK1, KATNIP, SLC4A7, DMGDH, DNAJB13, DTX2, ABCA12, TMEM154, HES4, EPHB2, MTF1, CARD11, GALNS, MNS1, MYCBPAP, CRACR2B, PDE7A, ITGB3BP, CCNA1, IL5RA, GLB1L2, BMAL2, PLPP2, TMEM185A, TXNRD3, CITED4, TMEM231, DSCAML1, DPY19L2, PAMR1, ZSCAN31, USP51, ZNF84, TRMT1L, ADAMTSL3, TTC9, KRT80, SPATA18, ELN, CACNA1A, CDH13, MED12, SNX9, VRTN, WNT9A, DZIP1L, HSD17B13, HMGB3, AK8, PRXL2B, MICOS10-NBL1, TMEM184A, ZNF707, KLHL28, TSPYL4, CCZ1B, ZNF23, LPAR6, CCDC148, CUL9, WEE1, B4GALNT2, STK36, SEMA4C, ENTPD7, KSR1, TTLL1, ANKRD66, PLAC8, CCDC183, ETV6, SEMA3C, WFDC6, STXBP6, GPR162, TP63, GRIK4, MBD1, SIDT1, PEX6, CD109, TRIM3, NCAPD3, NLGN4Y, FAM161A, STEAP3, PZP, DNAL1, GYG2, HES6, PLCG2, LRRC34, CASP9, INPP4B, NHERF1, CNTRL, DNAH1, TRMT61B, NRG1, CCN2, LRRC71, CCDC146, NAT14, DPCD, FLYWCH1, AMY1C, ZFP3, SLC6A8, KATNAL2, HAUS5, LYPLA2, KIF26B, GPC3, FRMD6, DRC10, RHEBL1, RIPK4, STYXL1, PLCB4, UBASH3B, FAM216B, GPX3, CFAP57, MEPE, IFI44, KREMEN1, RSPH14, TRPM3, GOLPH3L, HARS2, RASSF6, CCDC125, CD82, WDPCP, RC3H2, UCK2, SUSD4, SEPTIN5, TMEM138, ARHGEF37, PROM1, PLAAT2, ZNF440, PFKP, TBX1, CASP7, HERC2, OSBPL6, RIBC1, NPIPA9, THADA, CFAP52, TRPC5, STPG1, FUT2, PACRG, RABL2B, BTG4, ATG4C, RPS6KA6, FHL2, DUSP5, PKIG, DNAJC6, BICD1, MED12L, INAVA, BMP6, SLC25A12, SPON2, PLEKHS1, SNCA, SCARA3, SZT2, ADGRB3, PRB2, CPPED1, BBOF1, SAA2-SAA4, NR2F1, SLC38A6, IKZF2, CHL1, DNAI1, UCP2, CDH18, ALMS1, ANKMY1, LRIG3, LRRN1, BAIAP3, TMEM254, HS3ST3B1, SMIM35, KCNH8, ANKRD26, FOXJ1, TRAF5, CELSR1, MSI2, CFAP65, GIPR, GOLGA6L4, ODF2, PLCB1, LRGUK, IDNK, SYTL1, GALNT14, DYNLL1, ITGB8, PKD2, SAXO2, CCDC175, TEX9, OCA2, HARS1, SPHKAP, CCDC157, CFAP100, EPPIN-WFDC6, TPM1, NOXRED1, AIMP2, DNAAF6, SRGAP1, DGKH, NMB, CYP4X1, PLEKHG7, ATP10B, VWA3A, RASA3, REPS1, CIMAP1B, TAFA2, TEKT2, USP18, SPATA33, TIMP1, AKR1C2, CLIC6, FYN, FOXO1, KCTD3, PSEN2, CAND2, H2AC25, NPHS1, NPIPA2, ST6GALNAC1, ZNF90, GABRG3, SMIM5, TTC5, MORN3, FRMPD4, PIGU, LENG8, IGFBP6, CAPS2, CUEDC1, CLIP2, ADA2, KCNE1, HSPA4L, PRDM11, ZNF862, ZNF514, METTL5

Column: jciinsight-10-187172-s028.xlsx-Figure_5-Unnamed_2
Genes (14): KLK10, KNG1, SLCO1C1, ASXL3, CLDN18, IL36G, TAC1, CRIP1, IGFL1, LOC110384692, RTP3, NKX1-2, KRTAP3-1, SFT2D3

Column: jciinsight-10-187172-s028.xlsx-Figure_5-Unnamed_5
Genes (25): CAMP, POU5F1B, TGIF2-RAB5IF, NRN1L, RBMY1F, UGT1A4, SYNJ2BP-COX16, IL33, IL21R, AKR1B10, PAK6, C8orf48, A2ML1, ADGRE3, TEX38, GPR19, IL38, MAGED4, TMEM140, RUMY3, OR6A2, APOL5, GJC3, ADAM19, THSD7B

Column: jciinsight-10-187172-s028.xlsx-Figure_7-Unnamed_2
Genes (8): RGCC, TNXB, IL33, GLMN, CCDC138, TSHZ2, MICOS10-NBL1, PTPRZ1

Column: jciinsight-10-187172-s028.xlsx-Figure_7-Unnamed_24
Genes (344): MCTS2, PTPRZ1, VSTM5, AKAIN1, DRD5, NT5C1B, MMEL1, IGSF22, ANGPTL7, C9, RUNDC3A, PTGES3L, FSCN3, CCDC102B, SERPINA6, TSHZ2, GALNT13, CP, GAB3, ASPN, TRMT61B, FBXO39, MAGEE1, SEMA3E, MBOAT4, TSPAN19, MCTP1, ASDURF, MYO7A, TNXB, DCDC2, FXYD1, PMF1-BGLAP, LAMB4, TMPRSS5, PLEKHS1, H2BC3, SMN1, PBK, HSPB2, RGPD6, CRACR2A, H3C1, GAST, RGCC, TNNT3, NEURL2, SLC5A2, EPHB1, LBX2, POLQ, SLA2, CFAP299, ZNF85, TULP2, GPR63, CCDC138, H3Y1, DOK1, KLK4, LCE5A, BCL2L15, DSCC1, WDR49, CENPI, NCAM2, TTK, C14orf39, C1QTNF12, TUBA8, TXNDC8, HNMT, ARHGAP6, PSORS1C2, EFHB, PIGR, IL7, DEFB131B, NR1I3, GYPA, KIFC1, RNF175, KCNIP4, RBL1, RGL4, SLC25A45, FES, TTC14, C9orf152, MYH7B, ANKRD18A, BEAN1, BCL2L2-PABPN1, UHRF1, MEF2C, DNAAF8, CPNE4, MDH1B, CCDC148, ZNF778, FLI1, TEKT1, KNDC1, LYG2, H2BC10, TYRP1, H2BC14, MMP21, IRX3, SKA1, SHISA9, ORC6, HFM1, PCDHGC4, KIAA0586, ZNF850, NRSN1, LRRC70, FETUB, BRCA2, GLMN, SLC16A9, CENPN, HSH2D, VEPH1, BPIFA2, C5orf63, RADX, MYCBPAP, CENPE, ANGPTL8, ALKAL1, LYNX1-SLURP2, RGPD5, IZUMO4, ZNF367, SMIM18, RDM1, ZNF572, GPR27, RARRES1, CD96, KCNK10, ARL14, CAPN9, PCDHAC1, KNL1, B3GALT2, NINJ2, FCGBP, AOX1, SLCO6A1, EDDM13, SLC16A6, PNCK, XYLB, CLDN10, ARC, BPIFB1, H2BC12L, CCNI2, TSPAN8, SLC45A2, KRTAP7-1, NKX1-2, HIGD1C, TNNC1, GDF9, BBOX1, ATP13A5, MESP2, RNASEH2A, ATP8A1, EFCAB11, SLC11A1, VWF, PPM1L, SALL4, KLRK1, HSD3B2, ZFP62, DEFB4A, MICOS10-NBL1, PCLO, OR2D2, AKAP5, EPHA6, NR2E3, GLIPR1L1, POU2AF3, ZMYND12, DISP1, SULT1A3, ENOX1, KRT24, RIBC1, PRKD1, CHSY3, GYPB, PCDHB15, FAM13C, NPIPB8, USP50, HMGA2, SVOPL, OTULINL, PM20D1, ERBB4, GJC3, CCDC33, CENPK, SCN1B, SCHIP1, RBM24, TTYH1, MC1R, NAP1L2, KLRC1, PSG1, EGFLAM, ITPRIPL1, STX1B, CRYBA1, GPRC5B, PATL2, KIF15, SOD3, ASTN2, NWD1, TBC1D3G, PTPRR, FMO3, TCEAL7, CFAP58, SLC28A2, GPHA2, ZNF724, IL33, CD200R1, CCL27, MT3, PDGFRA, ZFP69B, HAUS8, SYTL4, TBCE, JAKMIP3, PRDM8, LNP1, CCDC152, SCGB3A1, MSH4, ITGA7, TEX38, GPR61, LMTK1, FTCDNL1, CDC7, TEDC2, SGIP1, SH2B2, HTR2B, RAB36, MAP10, ZNF214, SPMAP1, MBLAC1, ETV1, TAS2R41, ATRNL1, APOBEC3D, CACNB4, ST20-MTHFS, CABLES1, PCP4L1, CEACAM3, TSACC, ZNF670, TSHR, KIF14, NOX1, CCDC81, CDC45, P2RY4, TMC5, AANAT, CCDC39, GPR146, GLI1, LOC102724594, SIDT1, ZNF705A, HECW2, EXO1, SLC25A53, TLL1, FKBP7, DIO1, CLSPN, SLC2A5, C1GALT1C1L, NOX4, MTMR8, EGF, CREB3L1, STAMBPL1, CLDN22, BCL2A1, RGS2, ZNF257, CIP2A, DPY19L2, ANKS1B, GALNT4, NKAIN2, RLN2, LCE1B, HMSD, FRY, ARMCX5-GPRASP2, OR52H1, PIH1D2, GPC5, VWA3B, UPK1A, CYP4F12, ACTA1, MARCO, OR51B2, SFXN2, SCML2, TNFRSF18, GIPC2, FAM81A, CLDND2, CIITA, SP140, ANGPT1, RGS4, LENG9, FLG2, COL11A1, MYH3, OGN

Column: jciinsight-10-187172-s028.xlsx-Figure_7-Unnamed_28
Genes (351): PDCD6, MPLKIP, COX6C, MGST2, RNF7, PEMT, KITLG, MRPL38, GSTA4, ATP6AP1, MRPL3, ELN, COTL1, SMIM15, LSM6, DESI1, PA2G4, CCDC59, NIT2, THOC7, RAB14, VDAC1, NAA20, LGALS7, RPH3AL, AP1S1, AKR7A2, CFAP298-TCP10L, ISCU, LGALS7B, GPNMB, TOR1AIP2, HLF, CHCHD1, ZNF302, BAX, ERI3, OST4, RAB7B, THYN1, NNMT, CDC16, PHPT1, TPM2, PDLIM7, EIF3M, COX5B, PRDM5, ATP6AP2, NDUFA8, PIN1, IDH3G, YWHAG, RPF1, SF3B3, ELMOD3, NDUFB6, ARL2, MRPL21, SMIM26, UQCRC2, ISYNA1, RWDD1, CARD19, TAX1BP3, ALKBH7, TRAPPC6A, RHOC, MRPL11, ERG28, TIMM50, NSA2, UPF3A, IFT74, S100A16, DZIP1, CHMP2B, CNIH1, URM1, BSG, TMEM150C, SSRP1, BTF3, PPP1CC, MRPS15, CD151, SMIM20, RER1, REXO2, GNAI1, RTRAF, NAT10, MMP1, ITM2B, C1QA, MT1E, EMC2, EPN1, PLPP2, BRK1, ATP5PD, DCTN3, CTNNBIP1, TUBA4A, KRT6A, RPS6KC1, RNF181, IMP3, GABARAPL2, BAD, FMC1, BRIX1, SAA1, LAMTOR1, ATP5MK, SERTAD3, MYC, SOD3, CASP2, PPT1, IL32, PSMG3, IRS1, DNAJC25-GNG10, DUSP11, IFI27L2, ST13, ACP1, COA4, TSPAN4, MRPL18, FUCA1, CUEDC2, TMEM98, NRBP1, TOLLIP, CAPS, DNAJC19, NDUFAF8, ESD, IL33, HDDC2, RAN, SLC25A5, NDUFA9, MRPL32, TNFRSF12A, MRPS7, PSMC4, CCDC90B, BRMS1, NOP53, GAPDH, MIMS2, NAPRT, GRINA, BOD1L1, RPL29, RPL35A, TNFSF10, ACTR10, AP2S1, NDUFA2, RAD21, IL18, NENF, RPS7, POLR2L, NELFE, RNF5, UXT, MZT2A, COA3, TMCO1, ANXA8, SUGT1, ADGRG6, TMEM141, PYCARD, BUB3, FAM193B, RPN2, KARS1, HPRT1, TRIM22, ANP32E, LMAN2, ATRAID, ISCA1, LSM12, GNG7, PFDN6, ARL5A, DENR, RPL10A, OCIAD1, TPRKB, IMPDH2, SRP72, NXT1, CISD1, FIS1, XPC, ATP5PB, SNCA, AURKAIP1, FIBP, BANF1, IFI27, DNAJA3, PRUNE2, GTF3C6, SF3B6, ZFP90, CXCL16, ARSJ, TSEN34, RPL30, ZNRD2, PRKAB1, PAXX, COPZ1, C1R, CHST9, PEBP1, GPRC5C, RAB25, RNASEH2C, PSMB4, DHX29, NPM3, AVPI1, TOMM20, TUBB, LCN2, RPL6, ZC3H6, LARGE2, RARG, MRPS27, GSTO1, DDX27, STMN1, EPHB2, NDUFB4, POLR2K, RPS13, CWC15, KRT10, TSPAN13, COMT, SMIM30, CEBPD, KREMEN1, HNRNPA1L3, TCTN3, ZBED11, RAD23A, MRPL12, SH2B1, SMARCA5, CACYBP, PHB2, TGFBR3, CRIP2, SMG7, SPP1, SSBP1, GOPC, RACK1, RPS2, MRPL27, RPL14, FLRT3, SLC1A3, SUDS3, EMC7, DNAJA2, TCP1, MRPL19, EEF1G, DHRS4L2, HMGN1, H1-0, SACK1B, GNG5, STX17, TEX264, DDX18, RBM3, BAP1, LAMTOR2, DNAJC4, PLA2G12A, SEC61G, EI24, LYPLA2, TMEM147, NUBP2, DDA1, TOMM22, SMARCE1, BNIP3, WDR74, TMEM68, TXNDC12, EFEMP1, TP53, ABRACL, ANP32A, BOLA3, COPB2, ROMO1, MPST, MRPL51, NSG1, SMDT1, CETN2, SERPINH1, CCN1, EXOSC1, NSL1, KHDC1, ALDH3A1, RPS19BP1, GLO1, P4HTM, PIH1D1, SELENOT, RPS23, PQBP1, ATP5F1C, QARS1, LSR, MT2A, NUDT5, NDUFB5, STMP1, ACSS2, SMAD1, PPP2R2B, DGCR6L, ANAPC13, TLE5, FAM174C, DNAJC15, TIPRL, SNRPF, SDHA, CDH13, RTL8A

Column: jciinsight-10-187172-s028.xlsx-Figure_7-Unnamed_32
Genes (33): SLC25A44, HNRNPH1, FA2H, EFNB2, COG7, SDAD1, TTC7B, IRAG2, SMG5, HBG2, ABCA7, CEP290, PER3, TMEM131L, ROR2, RCAN3, ILKAP, BCL7B, ABCA13, RNF215, LIPH, KHDRBS3, DSG3, ENTREP1, PLAC9, KRAS, KLF13, DUSP10, RAPGEFL1, ATP11C, TSPYL1, GK, SAR1A

Column: jciinsight-10-187172-s028.xlsx-Supplemental_Figure_2-Unnamed_14
Genes (272): ITGB8, SERPINB2, TINAGL1, FBLN1, LAMB1, TMTC1, PKP1, KRT6B, CLCA2, CIMAP1C, ITGA2, ADGRL2, DOK7, TP63, BASP1, FHL1, VSNL1, KRT16, ANXA8L1, BACH2, FAT2, MMP3, ENTPD7, MCAM, LAMA3, SLC2A1, AXL, IL36G, COL4A6, IGFBP7, CARD10, CHST9, STMN1, LTBP2, S100A3, USP31, ADM, JAG2, KRT14, DST, ARHGAP23, MARCKS, NDE1, FGFBP1, MMP10, LTBP4, MMP1, IGFBP5, PCDH7, CCNA1, RGS12, TMPRSS4, MT1X, EPHB6, NOTCH4, KLF4, AKR1C2, LRP4, DCN, SOX15, FRAS1, HRAS, LTB4R, EFNB1, CDK6, TRO, SETBP1, PPT2, HMGA2, TRIM29, LRRN1, COL17A1, UNC5B, S100A2, LGALS1, NTN1, PIM1, PLEK2, NCS1, SMOX, SLC6A8, DLK2, TCF4, LPAR3, CLCA4, KCTD15, KRT17, EGFR, COL4A5, LEF1, AKT3, SEMA3A, DPYSL3, DSC3, SERPINB3, LYPD3, PLEKHG3, KRT23, IL33, WNT10A, SERPINB13, LOXL4, KCNN4, COL18A1, PLEKHO1, ABI3BP, PLCXD2, GCNT1, SERPINB4, SIRPA, NGFR, CYP2S1, FHL2, ISYNA1, ANXA8, CPXM2, RASSF10, TGM1, LRRC8A, SH3TC1, HAS3, IGFBP6, TGFBI, PLEC, CCDC85B, GJB4, PLAT, STON2, GPC3, SH3BP1, PPP1R18, COL16A1, SDK2, RBP1, TRPC6, CYP24A1, AKAP12, NSG1, FST, IGFBP3, DUSP2, SYT8, SERPINE1, AKR1C3, PLCD3, LAMC2, HOMER3, SEMA3F, ADAM28, PRSS23, SLC2A9, OAF, FSCN1, ARL4D, SNCA, DSE, KRT15, CAMK2N1, SOX7, LGR6, MARK1, SULF2, FBXO17, KRT13, TRPV4, STARD5, PGF, TSHZ3, MXRA5, TSKU, SERPINE2, TGFB1I1, TUBB6, GSDMC, UCK2, LFNG, INPP4B, FJX1, GJB5, SFRP1, NRARP, JAM3, IGSF9, DLL1, GJB3, AR, BCL11A, FBLN2, MMP13, SPOCK3, TNS4, SNCG, TIAM1, PLXDC2, BMP7, ADH7, GJB2, DENND1A, KCNC4, PKP2, H2AC7, GCLC, DKK3, NMUR2, PLCH2, PALLD, ACKR3, CALD1, LUZP1, FA2H, FRMD6, RASSF6, GPNMB, LGALS7B, COL7A1, POSTN, ABTB3, DGKA, VCAN, MDFI, SLC7A11, B4GALNT4, CSPG4, CREB5, LGALS7, LMO2, SACS, CEMIP, SACK1F, TMEM132A, MT2A, MMP2, TNNI2, GPC1, PROCR, SNAI2, KCNMA1, BNC1, PTHLH, PGAP4, FHOD3, MICAL3, SEMA3C, SLC1A3, TNFRSF6B, ALDH3A1, UCN2, EGR3, CITED4, DUSP7, AK4, AHNAK2, SERPINB5, KRT5, SUGCT, ZNF286A, HS3ST1, NBL1, SACK1B, TMEM40, GPX2, KRT6A, GPR137B, ITGA6, PTPRZ1, ABCG1, ITGB4, GALNT14, CMTM3, IRF6, PRKX, DGKH

Column: jciinsight-10-187172-s028.xlsx-Supplemental_Figure_5-Unnamed_2
Genes (39): CAMP, THSD7B, AKR1B10, NRN1L, CLDN18, MAGED4, IL38, PAK6, LOC110384692, OR6A2, TGIF2-RAB5IF, KLK10, A2ML1, CRIP1, POU5F1B, SYNJ2BP-COX16, IL36G, SFT2D3, RUMY3, ADAM19, TMEM140, IGFL1, TAC1, IL21R, RBMY1F, KRTAP3-1, SLCO1C1, NKX1-2, GJC3, TEX38, C8orf48, UGT1A4, GPR19, APOL5, ADGRE3, KNG1, RTP3, IL33, ASXL3
